Paper: PMC11182643
Gene lists read by software from the paper's tables and supplementary files (Rummagene). Names were converted to human gene symbols, whatever the organism studied; row order is not kept.

Column: 1678-7757-jaos-32-e20240013.nxml-Table_1-Gene
Genes (19): COL27A1, COL26A1, COL28A1, COL20A1, COL21A1, COL17A1, COL7A1, COL25A1, COL10A1, COL14A1, COL15A1, COL23A1, COL19A1, COL12A1, COL22A1, COL24A1, COL18A1, COL16A1, COL13A1
